Gene lists read by software from the paper's tables and supplementary files (Rummagene). Names were converted to human gene symbols, whatever the organism studied; row order is not kept.

Genes (13): TBX3, KRT7, ALB, SPINK1, AFP, HPX, KRT19, SOX9, SERPINA1, ASGR1, FOXA3, ONECUT1, AXIN2
Column: develop-152-205026-s1.pdf-13-Target

Genes (27): ONECUT1, ALB, SERPINA1, CDKN1A, AFP, RPLP0, CDKN1B, SOX9, ATF5, FOXA2, C3, FOXA3, CDKN2A, HHEX, KRT19, ONECUT2, CDKN1C, CYP3A4, CDK1, HMBS, G6PC1, PROX1, LGR5, CYP3A7, HPX, MKI67, TBX3
Column: develop-152-205026-s1.pdf-14-Gene

Paper: PMC12669971
